Paper: PMC3866891
Gene lists read by software from the paper's tables and supplementary files (Rummagene). Names were converted to human gene symbols, whatever the organism studied; row order is not kept.

Column: v1.xml-Table_1-Gene_symbol
Genes (141): ACLY ACTG1 ACTR3 AKR1B1 ANXA1 AP2B1 ARPC2 ATIC ATP5F1A ATP5F1B ATP6V0D1 BAG2 BCAP31 CALM1 CALR CAPNS1 CAPRIN1 CAPZA1 CAST CCT4 CCT7 CCT8 CFL1 CLTA CNN3 CORO1C CPNE1 CSTB CTSD DARS1 DDX21 DDX5 DNAJA1 DTYMK EEF1B2 EEF1D EEF1G EIF3F EIF4A1 EIF4A3 EIF4G1 ENO2 ERAP1 ESYT1 FBL FKBP1A FKBP3 FUBP1 FUS G3BP1 G6PD GSTO1 GSTP1 HADH HDGF HLA-A HMGN2 HNRNPH1 HSPA5 HSPB1 HSPD1 HSPE1 HSPH1 IDE IKBIP ILF2 IMPDH2 IPO9 KPNA2 KPNB1 LASP1 LCP1 LGALS1 LGALS3 LGALS3BP LMNA LTA4H MAT2A MCM2 MDH2 MIF MSN NOLC1 NPM1 NUCKS1 P4HB PABPC1 PCMT1 PCNA PDLIM1 PEBP1 PGAM1 PLS3 PRDX1 PRDX4 PRKCSH PSMA5 PSMA6 PSMA7 PSMC5 RABGGTA RAC2 RACK1 RBM3 RPL10A RPL11 RPL17 RPLP0 RPS9 RSPH3 RUVBL2 SAE1 SAFB2 SBDS SDHA SEPTIN6 SERPINB1 SH3BGRL3 SLC25A3 SLC3A2 SNRPD2 SNX6 SOD1 SRP9 STMN1 SUB1 SYNCRIP TBCA TCP1 TGM2 TMSB10 TMSB4X TPM4 TXN TXNRD1 UCHL3 USP14 VAT1 WDR12 XRCC5 XRCC6
